Source: Rummagene, which extracts columns of genes from supplementary tables. Genes are given as human symbols even where the study used another organism, and not in the table's order.

Genes (5): FH SDHA SDHB SDHC SDHD
Column: 1756-0500-2-194.nxml--Gene
Caption: Methylation-sensitive high resolution melting (MS-HRM) was performed on bisulfite modified DNA [**1**]  Primer sequences, annealing temperature and amplicon information for the MS-HRM assaysSDHASDHB 1SDHB 2SDHCSDHDFH

Paper: PMC2760567
